Paper: PMC8202066
Source: Rummagene, which extracts columns of genes from supplementary tables. Genes are given as human symbols even where the study used another organism, and not in the table's order.

Column: bsr-41-bsr20204421.nxml--ID
Caption: We selected GSE105**2**  The top 10 most down-regulated genesAQP2UMODFXYD4CLCNKATACSTD2ATP6V1B1KNG1MALALDOBCLDN8
Genes (10): ALDOB AQP2 FXYD4 CLCNKA UMOD CLDN8 KNG1 ATP6V1B1 TACSTD2 MAL
